Source: Rummagene, which extracts columns of genes from supplementary tables. Genes are given as human symbols even where the study used another organism, and not in the table's order.

Genes (7): ANGPTL4, GOLGA8B, ISY1-RAB43, LPIN2, PLCB4, RIN2, RPS10-NUDT3
Column: v1.xml-Table_3-DGE

Paper: PMC11532003
